Gene lists read by software from the paper's tables and supplementary files (Rummagene). Names were converted to human gene symbols, whatever the organism studied; row order is not kept.

Genes (37): TBX5 HEYL NOTCH4 NOTCH1 NOTCH2 TBX3 MYL7 GATA6 KDR MYH7 CACNA1G NOTCH3 ACTN2 EOMES MYOM1 NKX2-5 DLL1 CACNA1H MESP1 KCNJ2 CACNA1I HES1 MYH6 HES2 ISL1 CACNA1D CACNA1C SNAI1 NANOG JAG1 HEY1 TBX18 KCNA5 GAPDH MYL2 KCNJ3 TNNT2
Column: mmc5.docx-0-Gene

Genes (6): TNNT2 TBX18 MYL2 NANOG SOX2 POU5F1
Column: mmc5.docx-1-Antibody

Paper: PMC8426208
